Source: Rummagene, which extracts columns of genes from supplementary tables. Genes are given as human symbols even where the study used another organism, and not in the table's order.

Genes (10): ABCE1 ANKZF1 HBS1L LTN1 NEMF PELO RACK1 VCP XRN1 ZNF598
Column: gkae137.nxml-Table_5-Item

Paper: PMC11162809
